Source: Rummagene, which extracts columns of genes from supplementary tables. Genes are given as human symbols even where the study used another organism, and not in the table's order.

Genes (21): CCR5 CXCR3 DPP4 FASLG HAVCR2 ICOS IFNG IFNGR1 IL18R1 IL2 IL27RA IRF4 KLRD1 LTA LTBR NOTCH3 RUNX3 STAT1 STAT4 TBX21 TNFSF11
Column: ALL-80-2319-s006.xlsx-Sheet1-Unnamed_0

Genes (37): ADAM8 APBB2 APOD ATP9A BTG3 CCR5 CD151 CD48 CD52 CD53 CSF2 DGKI DOK5 DUSP5 EGFL6 GGT1 GPR84 HAVCR2 HBEGF ICAM1 ICAM3 IL12A IRF1 ITGA4 ITGAM ITGB2 ITGB4 ITGB7 LRRN3 LTB METRNL PTPRC SGCB SPN SYNGR3 TBX21 TLR6
Column: ALL-80-2319-s006.xlsx-Sheet1-Unnamed_1

Genes (38): ADCY1 AHI1 ASB2 BIRC5 CALD1 CCR2 CDC25C CDC7 CENPF CSRP2 DAPK1 DHFR DLC1 DNAJC12 DUSP6 EVI5 GATA3 GNAI1 GSTA4 LIMA1 MB MICAL2 NRP2 OSBPL1A PDE4B PHEX PHLDA1 PLA2G4A PMCH PTGIS RBMS3 RNF125 SIGLEC10 SLC39A14 SMAD2 SNRPD1 TMPRSS3 WDHD1
Column: ALL-80-2319-s006.xlsx-Sheet1-Unnamed_2

Genes (41): B4GALNT4 BATF C2CD4A C2CD4B CA2 CHRM3 DOC2B DRC2 F12 FURIN GPR25 HIF1A IKBKB IL17A IL17C IL17RC IL17RE IL21R IL23A IL27RA ILDR1 JAK1 LAT LONRF3 LTK MAPK1 MOCOS NFKB1 NFKBIA RORA RUNX1 SH2D6 SMAD2 SOCS3 STAT1 STAT3 STAT5A STAT6 TNIP2 TRAF3IP2 YBX2
Column: ALL-80-2319-s006.xlsx-Sheet1-Unnamed_3

Genes (38): BCL2L11 BIRC3 CCR4 CD28 CD4 CD5 CD79A CTLA4 DUSP4 EPHX2 FAS FBLN7 FOXP3 GK GPA33 HNRNPLL HS3ST3B1 ICOS IKZF4 IL2RA LGALS9 NCF4 PELI1 PERP PTMS RGPD1 RGPD2 RTKN2 SESN3 SIRPG SIT1 SLAMF1 SNX9 TBC1D4 TMEM154 TNFRSF4 TRAF1 TSPAN5
Column: ALL-80-2319-s006.xlsx-Sheet1-Unnamed_4

Genes (68): AHR CD247 CD3D CD3E CD3G CD4 CLOCK CRY1 FOS FOXP3 GATA3 HIF1A HLA-DMA HSP90AA1 IFNG IFNGR1 IKBKB IL17A IL17F IL1B IL2 IL21 IL21R IL22 IL23A IL23R IL27 IL27RA IL2RA IL4 IL4R IL6 IL6R IRF4 JAK1 JAK2 JUN LAT LCK MAPK1 MAPK14 MAPK8 MTOR NFATC1 NFIL3 NFKB1 NFKBIA NR1D1 PER1 PLCG1 PPP3CA PRKCQ RARA RORA RORC RUNX1 RXRA SMAD2 SOCS3 STAT1 STAT3 STAT5A STAT6 TBX21 TGFB1 TGFBR1 TYK2 ZAP70
Column: ALL-80-2319-s006.xlsx-Sheet1-Unnamed_5

Genes (8): BATF BIRC3 CD69 CNOT6L ELL2 GNA13 RBPJ TNF
Column: ALL-80-2319-s006.xlsx-Sheet1-Unnamed_6

Genes (51): ADAM19 ANTXR2 APOL6 ARHGAP22 ASNS BASP1 BATF3 CALD1 CAV1 CD36 CD40 CD44 CLU CNTLN COQ8A EBI3 EPSTI1 FCHSD2 FGD2 FMNL3 FOXO1 GEMIN8 GNG12 HYCC1 IRF1 LITAF MSC NR3C1 OSBPL3 P2RY8 PARP14 PLEK PLXNC1 PLXND1 PSAT1 PTGER4 PTPRK RASGRP3 RCSD1 SLCO5A1 SOCS2 SOD2 SPEF2 SPR ST3GAL6 TENT5A TNFAIP2 TNFSF4 TRAF1 TREML1 ZNF366
Column: ALL-80-2319-s006.xlsx-Sheet1-Unnamed_7

Genes (146): ALOX5 APBB1IP ARRDC2 ASAP1 BATF BCL2 BCL2L1 BCL6 BCL9L BHLHE40 BTG1 CAMK2D CASP3 CCL1 CCL22 CD200R1 CD69 CD83 CD84 CDCA7L CDH1 CEACAM1 CERS6 CES4A CISH CNKSR2 CSF1 CXCL13 CYLD CYSLTR1 CYSLTR2 CYTIP DACT1 DARS1 DCDC1 DEPDC7 DHRS3 DPP4 DUSP4 DUSP5 EEIG2 ELAPOR2 ELL2 ENO1 EOMES ETNK1 FCER2 FLT3LG FOXP3 FURIN GFI1 GNPDA1 H4C14 HIPK1 HIPK2 HPGD ID2 IKZF1 IKZF4 IL13 IL17RB IL1B IL2RA IL36A IL4R IL5 IMMT IRF4 ISCA1 ITK JAML JCHAIN KLF3 KPNA6 KRT1 LCP2 LIF LRFN2 LRRC32 LRRN1 MAL MEF2C MEOX1 MKRN1 MRPL35 NABP1 NAT9 NCOA3 NDFIP2 NFKBIZ NR4A3 NRCAM NSMCE1 OR5AN1 PCGF5 PECAM1 PGM1 PHF20L1 PITRM1 PLCL1 PLLP PLPP1 PLXDC1 POLR2M PTGER2 RAB19 RAB27B RAB30 RAP1A RAP2B RASGRP3 RASL11A RFLNB RPL5 RRAGD RRS1 SEMA5A SEMA7A SERPINB6 SGSH SLC12A2 SLC26A11 SLC37A3 SLC39A8 SLCO3A1 SNTB1 SOCS1 SOCS2 SPINT2 STAP1 STAT4 STK17B SYTL3 TAB2 TAF4B TBC1D1 TIAM1 TMEM71 TNFRSF14 TNFRSF9 TPP2 TRAFD1 TSC22D3 TTC39B XBP1 YEATS4
Column: ALL-80-2319-s006.xlsx-Sheet1-Unnamed_8

Genes (7): BCL6 CLCF1 FOXP3 IL4 NDFIP1 STAT6 TNFSF4
Column: ALL-80-2319-s006.xlsx-Sheet1-Unnamed_9

Genes (5): FCER1A FCER1G FCER2 LGALS3 MS4A2
Column: ALL-80-2319-s006.xlsx-Sheet1-Unnamed_11

Genes (48): ADA ADAM17 BACH2 BTK CARD10 CARD9 CASP10 CD247 CD40 CD40LG CDSN COL7A1 DCLRE1C DOCK8 EXTL3 FAS FASLG FOXP3 GPC3 GPC4 IL21 IL2RA IL2RG IL4R IL6R IL6ST IL7R IPO8 IRAK4 KRT1 KRT74 KRT9 MS4A2 NCKAP1L NSMCE3 PGM3 PLA2G7 PRKCD RASGRP1 SPINK5 STAT3 STAT5B TCF3 TGFB1 TOM1 TYK2 WAS ZNF341
Column: ALL-80-2319-s006.xlsx-Sheet1-Unnamed_12

Genes (79): AKT1 AKT2 AKT3 BTK CSF2 FCER1A FCER1G FYN GAB2 GRB2 HRAS IL13 IL3 IL4 IL5 INPP5D JMJD7-PLA2G4B KRAS LAT LCP2 LYN MAP2K1 MAP2K2 MAP2K3 MAP2K4 MAP2K6 MAP2K7 MAPK1 MAPK10 MAPK11 MAPK12 MAPK13 MAPK14 MAPK3 MAPK8 MAPK9 MS4A2 NRAS PDPK1 PIK3CA PIK3CB PIK3CD PIK3CG PIK3R1 PIK3R2 PIK3R3 PIK3R5 PLA2G10 PLA2G12A PLA2G12B PLA2G1B PLA2G2A PLA2G2C PLA2G2D PLA2G2E PLA2G2F PLA2G3 PLA2G4A PLA2G4B PLA2G4E PLA2G5 PLA2G6 PLCG1 PLCG2 PRKCA PRKCB PRKCD PRKCE RAC1 RAC2 RAC3 RAF1 SOS1 SOS2 SYK TNF VAV1 VAV2 VAV3
Column: ALL-80-2319-s006.xlsx-Sheet1-Unnamed_13

Genes (24): APPL1 CARD9 CD6 CLEC7A GBP5 GPSM3 HIF1A IL17A IL17B IL17D IL17F IL17RA IL17RC IL6 KPNA6 MYD88 NOD2 PLA2G3 STAT3 TICAM1 TICAM2 TLR4 TLR6 TNF
Column: ALL-80-2319-s006.xlsx-Sheet1-Unnamed_14

Paper: PMC12368764
